Gene lists read by software from the paper's tables and supplementary files (Rummagene). Names were converted to human gene symbols, whatever the organism studied; row order is not kept.

Genes (5): MUC1, TLR4, MUC2, GAPDH, MUC4
Column: 40104_2021_612_MOESM1_ESM.docx-0-Genes
Caption: instrument (Applied Biosystems, Inc., Carlsbad, USA). The PCR reaction system is 20 μL including **1**  Additional file 1: Table S1. Primer sequences for quantitative real-time PCR analysis

Paper: PMC8356462
